Paper: PMC6352710 (part 7 of 14)
Source: Rummagene, which extracts columns of genes from supplementary tables. Genes are given as human symbols even where the study used another organism, and not in the table's order.

Column: mmc8.xlsx-Data_S7_Curated_geneset_list-Unnamed_37
Genes (367): STAT5B, CEP72, GSTM2, LCLAT1, PRPS1, RASGRF2, POLA1, TAAR8, PIPOX, COL2A1, AGTR2, HNRNPA1, SEC31A, GLB1, OBSCN, FAS, ATP1B4, UGT1A7, PARD6B, COL24A1, UGT1A5, ATP6V0D2, NFKB1, PSMD9, SLC19A1, JAK1, XRCC6, DCTN1, RAC1, CEMIP, UMPS, ACTN2, RPL6, FOXO3, PRKAR1A, DAXX, DEFB131A, CYP2R1, F10, RFC3, CCL19, TRIM32, GNG10, PSMA7, STK11, SLC6A6, POLR2J, CYP51A1, TGFB2, POLR1C, UPF3B, CTNNB1, UGCG, UQCRHL, PSMB10, ALDH1B1, IFNA14, PSMD4, TAS2R14, FHIT, SYT2, NGFR, COX5B, PIK3CG, IL6, FGF19, U2AF1, IL10, IRAK4, RPS19, SF3B1, SMAD4, TUBA3C, PRKACG, POLE2, NDUFA8, F2, UBE2L3, SYK, SDC4, KPNA1, ITGB2, MRE11, CYP4A11, RIPK2, ALG11, HEPH, CCN5, EARS2, CASP7, ARSG, MAP2K7, AGXT, ITGAV, RPL4, ITGB4, SMURF1, UNC5D, GSK3B, F2RL1, RPS20, PSMD8, HES1, PLCB1, FGF10, ITGA9, CCR5, GTF2H1, CAMK2B, CCND2, MTX1, PAK1, UNC5C, SLC39A4, MYL2, PIK3R5, TXN, NMS, DGKK, CPT2, CASP9, DGUOK, DNAJC8, OMG, AKT1, TBL1X, GSPT2, ASAH1, IAPP, MAP2K6, HAAO, FOS, DYNC1I1, CD55, ACAA1, DNM1, EDN2, TERF2, SSBP1, KCNB1, NEK2, LIG1, NFATC1, RELA, FASN, FOXO4, P2RX7, PRKCD, GNGT1, DCP1A, PPP1R1A, SNCA, HS3ST5, NFIB, PIP4K2B, AKR1A1, SLC2A12, ATP1B3, OPRM1, GNB1, PSMD5, MAD2L1, SEMA6A, CBR3, RPL13, L1CAM, P2RX1, CCND1, CDKN2A, H1-1, NFKBIA, SMG1, NARS2, KIR2DS2, POMGNT2, H4C1, BDKRB2, GTF2H3, CDS1, RPA1, PDPK1, PSTK, CCNT2, IRF1, EDNRA, DRD4, DEFB106B, CAMKK1, HERC5, PSME2, PPP3CB, CIITA, MAPK14, ARSB, GTF2A2, TAF10, ARRB1, PPM1B, DEFA4, KL, UBE2QL1, FLNB, YWHAB, NRG2, MAP3K9, ELOC, COXFA4, MMP9, CCL17, NR2F1, MDM2, PLK1, PLA2G2F, CTRB1, CDK1, ADCY4, TGS1, STAT5A, OR5J2, MT-ATP6, CTSE, UGT2A3, CHP2, ST6GALNAC4, CR1, HLA-DQA1, PSMD7, AKAP13, SULT1A3, PPP2R1A, GCG, CLDN15, CXCL11, ZWINT, NDUFA3, PSMC1, CDC7, CTSL, SNX2, DGAT1, PSMD2, GNG2, CYP19A1, MLST8, SNRPD1, TCF7L2, NCK1, CDC40, MGAT4A, POLD4, SLC46A1, PSMC4, NSD3, MYD88, SOCS1, STX8, FABP1, CD247, RPS6KB1, PSMA3, NAA38, MGST2, WNT5A, PPP2R5A, MAPK3, ARHGAP4, PRL, HLA-DQA2, ENO1, C4A, PSMD11, ADRA2A, PPP2CB, CCL4, PKLR, GRB10, GAB1, PRKCZ, CACNA1I, GNG12, IKBKG, BLOC1S4, FGFR4, ZNF480, BCAR1, MCM7, MAN1A1, TNFRSF1A, SLC2A4, DVL1, PRKAR1B, NUP58, CNTRL, CAPN2, IMPDH2, MAPKAP1, MAPK1, PIK3C2B, MED4, SF3A3, PSMA4, CACNA2D2, TLR9, KCNAB1, H2AC4, GRB2, GAD2, DRD1, KIF2C, PSMA1, HAND1, SLC6A20, MAML2, DAPK3, GATA4, PSENEN, BLM, RFNG, PRKCE, NSL1, GALK2, COX7A2L, NR4A1, NUP43, PSMD3, TPM1, TXNIP, LAMA4, RACGAP1, PHKA1, PDGFB, MAP2K2, CTSS, ABCC8, PSMD10, GEMIN7, SPTLC1, WNT3, SOS1, PSMD1, ACHE, HRH3, OR2T34, EGF, PPP2R1B, CSGALNACT1, PSMB3, PAK2, CHRD, RPS14, IRAK1, NUP54, GPX1, HLA-DRB3, FOXO1, MUC13, MYC, EGFR, DLG3, TBCC, CDC6, CLDN22, ITGB3, AKT3, INSR, PSMC5, DKK2

Column: mmc8.xlsx-Data_S7_Curated_geneset_list-Unnamed_38
Genes (361): PRKAR1A, SYK, AKT2, SDC1, OR2T10, DNM2, PSMD11, AKT1S1, SLC2A7, CGN, RPL5, FYB1, CUL1, INCENP, PSMC5, LAMA5, H4C15, SMAD1, F2RL2, HNRNPA2B1, SGSH, LAPTM4A, IL6R, EP300, SMG8, DEFA5, KIR3DL1, MSH4, PRKCQ, AK8, ADRA2B, HMGB1, SQSTM1, KPNB1, STK4, IL1A, CCL21, GNB2, PPP1CC, GUCY1B1, SLC9A1, TLN1, CCL5, LCK, ATP5F1A, IRS1, NDUFA9, HLA-DQA2, SMARCD3, PSMC1, SNRPD2, NFKBIA, ITPKB, GEMIN6, PLA2G3, TPR, WASL, NELFCD, UGT1A6, UGT1A4, RPS6KB2, FAR1, CCR6, CYBA, PIK3CG, NFKBIE, NEU1, PRKACA, ADORA1, PRKAR1B, HRAS, GNS, ITGB1, ABCC10, NUMA1, PIK3R5, FGD3, ARAF, SOS1, NFATC3, BTC, CCND3, ITGAE, CLPS, PSMB4, PPP2R3B, RPS15, DRD5, PSMA4, EIF4E2, CDK5RAP2, SLC38A4, PPP2CA, MAPK12, GNAS, PSMD2, NUP133, AHCY, KCNC1, ATP5MC3, ARRB1, MCF2, H2BC17, TCF7L2, NCOR1, SLC22A11, PIK3R1, LAMB4, CASP9, AKT1, ENTPD8, KRAS, PIK3R3, PRKX, NELFB, SMPD3, CENPQ, SMAD2, CEP192, TLR1, PSMC2, ATIC, NTHL1, RPS27A, PPP3CA, FGF19, COL3A1, RPS21, CDH2, HSD17B8, PSMD10, TPO, POLR2K, POLR3C, PECAM1, PSMD8, IHH, TGFBI, H2AC19, GNGT1, CEP250, MAGI1, MAN2A1, TAB2, COX7A2L, THRA, NUP210, CAMK2D, ECSIT, LXN, NUP43, RRM2, KCNH8, SOCS1, DEFB105B, GNRHR, MAD1L1, LILRB4, PIN1, CTSG, DOLK, INSR, EDN3, FGFR1, LSM4, LIG3, NUP188, THTPA, TECR, CHRM1, RPL7, PLXNA1, PIAS1, DYNC1I2, UBE2C, KCNJ11, NFATC1, IFNA16, FKBP9, OXCT2, SLC6A12, C6, NAGLU, POLR1D, PDE1A, CASP8, PRKACB, CD226, PNMT, RPA2, RELA, GTF2B, PSMA2, KYNU, CIRSR, CAB39, TPM2, CAMK2A, HDAC8, TUBB8, NDUFA1, DAPK2, PSME4, H4C4, MNAT1, GNGT2, CD4, ITGB4, PDE11A, KCNH6, UBE2G2, CYP4B1, HLA-DQB1, MAPK1, DDX46, EDNRB, H2AC18, NPM1, SH2B3, GRHL1, RPS6KA1, NCBP2, RPS18, CYP2S1, AGPAT3, GPX2, RAC1, CPT1B, PHLPP1, FXYD2, WNT6, CDC45, TAAR5, PPP2R5B, ACTN3, PSMB1, C1GALT1, CACNA1S, PSMD3, RBPJ, ARHGEF4, IRAK2, PSMD5, PSMD12, FBXO5, PRNP, CYP21A2, PSMA5, FBP2, DYNC1I1, PSMC6, VAMP2, POLR2A, CFP, NDUFA5, ADCY8, AKR1B1, GPC4, SLBP, PRIM1, HLA-DRB1, PCOLCE2, SULT1A4, BAG4, GABBR1, TGFB2, AP4E1, AVP, CHST7, UBE2N, TBCD, GRB2, IKBKG, ST8SIA3, PPP2R1B, RAP1A, ABAT, IFNA6, ARSJ, NRAS, GNAI2, GATM, MT-ATP6, STAT5B, NCK1, TEC, DAXX, SSRP1, RHOD, UGT2A3, GFUS, ATP6V0E1, CRK, FOXO3, PSMD4, FOXO1, EXT2, RAD23B, RPL15, GNG8, WNT11, JUP, MAPK3, IL18, PSMD7, CNOT9, CREB1, PSMD9, SEL1L, ATF1, SI, RFC4, ELOB, FOXO4, PTGDR2, MGST3, SGCD, CSK, WNT5A, PPP2R5D, NFKBIB, EXOSC5, DUSP1, ACTN2, OR52A1, ELK1, POM121, PIK3C2G, GH1, NFKB1, GCGR, H3C13, CACNA1H, RAB5C, GATA6, CHP2, FASLG, TAF11, CDK7, NUP205, UGT2B17, CDC25A, MED19, ZNF418, PHKA2, TARS2, LCP2, PRKCG, STX1B, AP2B1, EHMT1, UCK2, IKBKB, CACNA1C, SACM1L, EEF2K, IRF2, CREB5, CYP2U1, PRKCI, F2R

Column: mmc8.xlsx-Data_S7_Curated_geneset_list-Unnamed_39
Genes (348): GABBR2, TAF12, PRKAR2A, TRHR, NFKBIA, CAPN1, DUSP2, RFC5, PSMD5, PHKB, NFAT5, LCK, DCTN6, SEC31A, FOXO1, NFKB2, CPSF7, PMF1, PPP2R5C, ABCB10, NFKBIB, DCTN4, GAL3ST1, RELA, UNC5A, HSPD1, DHH, SUPT4H1, COL28A1, BUB1, ENTPD4, F2RL2, NDST4, FUT3, PRIM2, IL6ST, SMURF1, HLA-DRB1, PDE4B, FLNC, RAC1, TGFB1, VAV1, COL4A1, NUP62, GNGT2, CDKN1A, SLC5A8, CYP2A13, NCOR2, GATA5, JAG2, SLC6A15, RPA4, ACO2, CTNNB1, ATP5MC3, KIR3DL2, AKT1S1, F2, CDC25C, AP2A1, PSMA6, AGPAT4, SETDB1, RFC2, MT2A, IKBKG, GZMB, PPP2R1A, RNF125, ELOA, MGLL, FFAR1, KALRN, CREB5, HLA-DPA1, POLR2B, PAOX, OXER1, PSMD9, ST6GAL1, PSMD3, CTNND1, SULT1A4, MT-ATP8, CHRM2, PPP2CA, PANK3, NDUFA6, EGFR, KCNAB2, ITPK1, PSMD10, PARD3, CAPN2, U2AF1, RAP1B, CRKL, PIK3C3, MCM3, LAMA3, ARHGAP40, RBX1, CRMP1, SLC25A4, PIP4K2A, GHRH, DRD2, C5AR1, PPP2CB, SORT1, PSMA3, HNRNPC, MAPK8, ATP2A1, HRAS, LIG4, PSMA5, ZNF417, CARS1, DYNC1LI2, PLXNA2, CCR7, PPP1CA, DCT, SNRPD3, LYN, ITGB4, CALML3, PTK2, NRG2, ITSN1, FBXW11, MYL10, PNPLA8, RPS23, CYBB, DAPK1, UBE2I, CYP26C1, COL22A1, PFKM, LPIN2, MMUT, YWHAB, H2BC21, FDFT1, COMT, PDPK1, ALDH2, UGT1A1, NUP153, KIF4B, NME3, ARHGEF3, DLL1, SYCP3, SLC2A9, HLA-F, GTF2E1, TUBA3D, HMGB2, SREBF1, POLR3K, CCL20, HLA-DRA, CALML5, RPL7A, ITGB3, PRKAR1B, SLC7A1, ARHGEF4, RPS15A, ANGPTL4, RPL6, TSC2, ATP6V1C2, GALNT16, CCND1, PRELP, DRD1, TBCE, PSMC3, UGT2A1, IRF3, EDNRA, DEFA6, STX17, KLRK1, GNAS, PSMD13, PIK3R4, PRKACG, GNB3, EARS2, AKT3, JAK2, ITGAL, CYP7A1, HDAC3, HLA-DRB4, RBM25, VEGFA, PCF11, PSMD8, PSPN, PLA2G2F, PSMB2, PDE1A, PSEN1, DEFB103B, HRH3, LILRA1, PSMD11, GPD1L, MTOR, CSK, ARAF, ST3GAL3, NRAS, OR2T4, RPS4X, FPR1, NUP188, RPS6KA2, WFS1, SLC2A13, CYP24A1, AVPR2, PRKCH, RELN, FYN, RPL17, CCL7, PSMB5, SAR1B, PIK3CG, GABRA1, AKR1C2, TNFRSF13B, PRKACB, SERP1, TLR7, TAAR1, PF4, PLA2G1B, OR4M2, PIK3CA, ALDOA, THRB, ST8SIA4, ABCG5, YWHAZ, FAS, AKT1, PRKAB2, GRB7, ATRIP, PSME4, PPP2R2A, H2AC20, TLR2, CAMK2G, GALK1, NEU2, MTMR1, MSH5, PSMD1, POLR2L, TNNI3, CCL23, KRAS, LAMB1, SNRNP200, CCNH, H2AC19, PAFAH1B1, MAPK3, IRS2, CACNA1G, PLD4, HAUS2, GM2A, PSMD4, ADCY4, NCAN, MAPK14, UBA52, FOXO3, VAMP7, MAP2K5, RPL36, GPC1, LIG1, TUBA8, DAO, AADAT, RPL10A, MAP3K7, ALDH1A1, SNAPIN, MAPK7, ATF3, IFNE, DIDO1, MAPK1, KDSR, PSMC2, KCNC2, BTRC, STK24, TK1, RPA3, TAAR2, JAM2, HMGCR, CASP1, PHLPP1, BGN, EPOR, H4C6, DDX3X, DUSP3, PSMC6, NME1, RBL1, EIF3E, PGM1, LDHAL6A, GNAI1, MCM10, IFI30, NDUFA10, PSMD12, DCN, ACOX1, FGFR3, NUP85, CNOT6, PRKAR2B, TPM3, PSMD7, POLE2, LSM4, CD8A, GPX3, CHP2

Column: mmc8.xlsx-Data_S7_Curated_geneset_list-Unnamed_40
Genes (344): PPP2R1B, F5, APC, FCGR3A, MTR, PSMA6, PRKACG, ITGB7, CPSF3, NUP88, PLIN2, PPCS, SH3GL2, ABCD1, PSMA7, PIK3R5, AKR1C1, LILRB3, NDUFA7, UGT1A4, MT-CO1, LTA4H, TAF13, PRIM1, BHLHE41, PPP2R5D, TCP1, POLD1, WNT16, KCNJ2, HRAS, CYP3A7, PSMD8, RPL8, CDKN2A, GXYLT1, ABCG8, BMP4, LIG1, TPM4, ATP5MC2, ELSPBP1, GNRH2, MUC3B, C5, NBN, SLC44A2, DEFB4B, NFKB1, IL11, H3C1, GNAI2, SDC1, LSM2, PSMD4, PSMC3, POLR2C, PSMD10, PVR, SPCS1, MYBL2, MCM8, PSMD7, SMG9, PABPN1, CNPY3, EEA1, DPM2, OR51S1, INPP4B, PPP2R1A, ATP2A2, CYP8B1, H2AB3, PLEKHG2, PRPF40A, GAB2, LPL, IRS1, ECI2, ZNF548, MCCC2, FLNA, ITGAM, PSMD13, RICTOR, HLA-E, FHL2, ITGB5, TCF7, STAB2, IRS4, NUP214, CNOT1, PDE1A, KCNQ2, MAPK3, EP300, ABCB9, DNM2, IDH2, NUP205, FOXO3, BBC3, LCMT1, LFNG, MAPK12, ZBP1, GABRA2, LPIN1, POLR3G, CAMK4, TK2, MAP3K11, FTH1, PSMD9, GNB4, GSN, PFN1, ACD, WNT6, CPAP, EDNRB, PSEN2, CDIPT, PIK3R3, NFKBIE, LAMP1, UBR1, SMC1A, RBX1, CACNA1F, H4C12, MT-ATP8, PSMD5, AQP2, CSF2RB, CHEK1, STUB1, PRKAR2A, RPS6KA3, ARTN, YWHAH, RPS16, NME2, ZMYM2, SNRPE, UBR2, TFRC, IRF7, PNKP, PSMB6, MTOR, CSNK2A1, UGT8, CREB1, IKBKE, TPH2, EIF2AK2, SRGAP3, XBP1, PSME1, CMAS, P4HB, ARSG, PCNA, CYP26A1, CYP4F3, PPP2CB, GBE1, DEFB1, STAT5A, CHRM1, CCL22, DRD5, SIRPA, ATP5F1B, POLR2E, MGMT, PRKAA2, TGFB1, MED22, NRIP1, PDE4C, TJP2, KCNC3, GSK3A, KRAS, PIK3R1, IFNG, SLC27A2, KIR2DL5A, PSMB3, PKM, VAV2, SLC7A10, TGFB2, PDE2A, BIRC5, NMUR2, GHRHR, OTUD5, EPB41L1, NDUFAB1, F2R, H3C13, PRKAR2B, TUBA4A, PCYT1A, CCL11, KCNH7, APAF1, DCTN3, KLRC1, YARS1, ARHGEF3, GPC5, ROCK1, PCM1, CD8B, RETSAT, CAMK2B, CUL4A, ADCY9, RUNX1, PRKACA, NR2E1, OTC, PSMA1, DUSP4, IL3RA, MAPK7, RELA, SLC25A5, SLIT2, KAT2B, CCND1, TTR, B4GALT3, RACGAP1, PSMC1, RPA1, PLXNB1, TRB, MAPK8, APH1A, KIF2A, PHKG1, CNOT10, WNT10B, PSMD12, CALML5, MCM6, ADCY7, THBS1, HNRNPD, DCTD, PSMC4, PLCG1, HMGCS1, NELFA, AADAT, HS3ST6, JUN, H2AC19, RFC3, HEXA, EPRS1, FGFR2, B3GALT4, IRF4, PRPF6, GNG3, RAC1, YES1, RHOA, RPS24, PSMA4, DNAJC3, CADM2, CTLA4, PRKAG3, NRAS, ELANE, GPAT4, PSMD2, MYC, FPR2, AKT2, GUCY1B1, TRAF6, NFKBIA, OSBP, PIK3CA, DRD2, PFKL, PRKCQ, NCAM1, ATF4, CASP2, RPL7, PPP1CB, RPL18, ADORA2A, SLC30A8, RIGI, PHLPP1, PLA2G2D, MAPK1, FAH, GALNT13, AXIN1, PTEN, IFNA7, COL4A2, STK36, CACNA1C, PRF1, PGS1, ACTB, SUPT5H, PSMD1, SLC7A2, FASLG, NUP210, TLR8, SLBP, LAMB3, SGCG, PIK3C2A, MYL5, PTK2, OR2T11, ARHGEF2, PGM3, PRSS2, IL7, GTF2E2, HLA-DRB3, TGIF2, TFDP1, PSMD11, CCR8, MAG

Column: mmc8.xlsx-Data_S7_Curated_geneset_list-Unnamed_41
Genes (332): UGT2B15, SLC26A9, NUP62, L1CAM, CNOT10, APAF1, SLC39A10, CSF2RA, GAB1, GPX4, PIP5K1C, PRODH2, FAS, CEP43, H2BC13, ACMSD, HES5, APC, LDHC, KCNQ4, CCL19, CPSF2, CTSA, RPS4Y1, PPP2R5E, PIK3R3, ECI1, GNRH1, WNT5B, FYN, AIMP1, TGFB1, VAV2, SLC32A1, GNAQ, POLR3F, PSME1, RPL3, RHOB, ACTG2, BCAT1, PHKG2, CDKN2B, SLC26A3, RPS17, RPL7A, MCM5, PGM3, NME4, RPL26L1, PIK3CB, DEFB135, ITGB3, RPS25, PTGES, NUP107, NCK2, SLC15A1, KCNC4, NELFE, KCNQ3, IKBKG, RFC4, NFKBIB, RPA2, PSMB1, ZNF560, PGAM2, MNAT1, PMM1, RPS27A, RELA, PSMA2, PLA2G1B, AXIN2, STK36, PPP2R1A, POLR2D, ATP5MC1, OAS1, PDE3B, PSMD8, EPAS1, PRKAR2B, NFKBIA, PSMD13, PRKCI, MAN1A1, IFNA8, SIRT4, RICTOR, GSK3A, SNRPF, NDUFB1, DECR2, CYP27A1, DEFB4A, LSM10, NUP37, CUL4B, CHSY1, UPP1, OR10J5, NTN1, TPO, BMP1, TNNI3, PDE3A, MT-CO2, AAAS, FPR3, INS, NPM1, MASP2, H4C11, NFYA, HLA-DRB5, OR4N2, NECTIN1, PSMD10, FTL, CBLB, PLA2G12A, GNG4, H3C4, PTH2, RDH12, FGFR4, COLGALT2, ATP6V0E2, TRHR, NRAS, MYL2, EXOSC5, BRCA1, UPF2, SLC25A6, TBCB, ALG5, PLCG1, CALM1, PIP4K2C, SERPINA1, F2RL1, PKLR, SLC25A4, YWHAZ, NFKB1, ATP2A3, PRKAB1, BDKRB1, ARHGEF6, GNG12, CENPP, GABRA3, ADORA2B, ACOT12, KCNJ3, TRAF2, HNRNPF, FOXO1, TBL1XR1, CPT1A, ITGAV, FCGR1A, GANAB, MARCKSL1, TUBGCP5, UGT1A1, CD247, PXN, NDUFA8, CCNB1, F8, LIG4, FARS2, TBP, H3-3A, MTOR, POLR3D, DUSP1, NCOA6, ALDH9A1, BCAN, FUS, SOS1, IRF5, SNX2, PRIM2, ALDH2, HS3ST6, CCT3, ZBTB17, CDC42, GUCY1A1, FGF20, SLC17A7, KLF5, TJP1, PSMD3, RPL9, PRKACB, MDM2, TP53, FGF23, H3-4, DEGS2, MIB1, POLR2F, IL3, PDE4D, DRD3, ATM, PGLYRP4, JUN, UBE2G2, MAPK14, SATB1, TPD52, SKA2, COL4A3, PSMD7, TAF1, PPP2R5A, KLRD1, SMG6, JAG1, HLA-DPB1, MAPK3, IL6, UGT1A9, GIP, CYP11A1, MAVS, FLNB, LPL, CCNC, RSF1, COL5A3, EGF, UBR4, PHLPP1, CCL16, PRKACA, MAPK7, SETD2, AKT2, THOC3, GRK1, PSMD5, PIK3R5, WWP1, SYNJ1, TAF4B, CTSO, CDH1, NRG1, PSMA7, CSF2, PPP2R1B, MYC, PSMD12, PSMC4, UCK2, PSMB4, HMGCS2, PSMD2, CAMK2D, CREB1, GALNT11, VEGFC, SLC16A1, PSMC5, UGT1A3, TNNC1, ITGB6, DUSP6, PLXNB3, PIK3R1, GUSB, NOD2, GNG13, SSTR2, GADD45A, PANK2, CAPN1, NNMT, GNAS, PSMA5, MAPK11, PSMD9, POLD2, CSNK2A2, NUP210, ABCA13, YWHAB, PTEN, PSMB7, HLA-DRB4, PAM16, DYNC2LI1, CYP39A1, CYP1A1, PSMD11, CDK1, LAMC2, SPTBN4, ASAH2, IL2, PLCG2, NECTIN3, EGFR, GXYLT2, CXCL12, RAC1, SEC31A, LTF, CHRM2, PSME2, GRB2, GTF2F1, TERF1, RPL18A, PPP3CB, PCNT, LYPLA1, ITPR1, MMP1, CXCL10, CASP4, PDE1B, IL7R

Column: mmc8.xlsx-Data_S7_Curated_geneset_list-Unnamed_42
Genes (332): CCNB2, ACSL3, FOXO3, TBL1X, NCK2, PPP2R5D, NR4A1, IKBKG, PEDS1-UBE2V1, F2RL2, AREG, INSRR, ATP6V1H, TNFRSF10B, RHAG, CYP1B1, PCK2, PELI3, CXCL13, HLA-DRB4, OR2B11, UGT1A3, ERO1A, ATP2B2, ITGB7, TDG, INSR, YWHAG, GPX1, RPL19, PSMD3, CFD, L1CAM, SYCP3, LRAT, SLC26A2, ALDOB, FZD10, CLDN17, MAML3, MAGED1, B4GALT2, GNB4, PSMC2, CCR10, PRKCA, GAB2, ERCC8, PDGFA, CACNA2D2, PIK3R1, TAF4, CKS1B, NUP85, PSME4, CACNA1F, PLD1, PSMA3, SETDB2, ITPR2, PPP2CB, SEH1L, CYP27B1, H3C3, TRIB3, PSMB8, NTSR2, MAPK1, SLC26A7, NDUFB2, PIP4K2C, FLAD1, GSTM5, NUP54, PIK3R2, PSMB2, MAPK9, RPL8, ATP5PB, SRSF9, DSE, GUCA1B, EXOSC7, ACER3, HLA-DQA1, GNG2, SLC44A1, IRF6, MIS18A, SDC2, POLE, AP2A1, F13A1, TRIM24, UGT2A1, RHOC, RPS18, PLG, KCNJ4, KRAS, ELL, HLA-F, ITGAX, IQGAP1, PSME2, VCL, PDPK1, SLC25A5, NFYB, CDKN2A, H2BC15, AGTR1, MAD2L1, SF3B3, CCL16, YWHAB, RPS5, CD40LG, MTOR, HLA-DRB1, CSNK2B, SSTR3, EDNRB, ST8SIA2, RIMS1, PSMD10, STX4, VAPA, PRUNE1, ZWINT, TAS2R38, LTB4R, PTK2B, SOS2, FOXO1, PMM2, ADORA3, PLA2G1B, POMC, BDNF, MAPK8, PPARA, CYP11B1, MPG, DEFB136, TCF7L1, PSMB4, PNP, CALM3, CEP72, AK7, FASLG, UGT2B28, MAP2K6, ABCA9, GTF2F2, TH, SYNJ2, RPL3L, CALM2, PSMD11, PDE1B, ARAF, H4C9, CFL2, PSMA6, ADCY7, PIK3CA, GLI1, CDK19, RPA3, LFNG, CSK, PRKACG, PSMB1, AGT, ITGB5, IL18, NECTIN2, ETS1, CCNH, RAPGEF3, SGCA, PKLR, RICTOR, IDH1, BCL2, MT-CO3, BAD, GALNT17, NUP43, PSMA1, POLR2E, CCL17, SLC17A6, KCND1, PSMD4, HS3ST5, BIRC2, RFC5, ALDH3A2, TPD52L1, SMG5, CLDN18, CARD9, PIK3R3, PRKAA2, GGA2, SCP2, RAF1, POLR2A, BSG, MKRN1, RPL10, KIFAP3, IL23R, FOXO4, PSMC6, NCOA3, LRIG1, APAF1, RPS26, ATP5PD, PSMC5, H4C3, PSMD7, NUP88, RPS6KA1, SMURF2, AKT3, TERF2, SNRPG, ORC1, ARHGDIA, GAB1, CDH1, RELA, GAK, APOA1, GAPDH, RBMX, CASP8, DKK4, GTF2A1, MYL2, PRKAG2, MARS2, DUSP7, C4BPB, TRA, PLK1, APOBEC3G, PRKG1, SOS1, SLC15A2, PPP2R1B, OAT, ATP1B1, GNPDA1, OAS2, PSENEN, UBTF, TUBA4A, COL24A1, TUBA1C, TREM2, IRAK4, NFKBIB, PSMB5, PPP2R5B, HNRNPH1, NDUFA9, BTRC, UBE2C, FABP1, PABPC1, ACER1, H3-3B, PDE3B, COL4A4, KCNAB3, MNAT1, GIPR, TCIRG1, PSMD12, CHRM3, GALNT15, RIPK3, CALML3, PCOLCE, PLA2G2A, SYVN1, PSMD13, AUH, SNU13, GNG5, CRTAM, MYC, PPP3CA, HRAS, G6PC2, LAMC2, CYP3A7, NCOR1, PSME1, GPX5, RPS27A, GABRA4, MAP2K4, MYH9, ZNF563, RANBP2, CSNK2A2, ATP5MC1, PRKACB, LIMS1, CSF1R, MAPKAP1, PRKAA1, PSMD8, CAMK2G, POLR2H, PIGN, F2, UBE2N, PSMD9, CTSC, IFNA10, BRCA2, CDC42, ST6GAL1, TGFB2

Column: mmc8.xlsx-Data_S7_Curated_geneset_list-Unnamed_43
Genes (322): EP300, CAD, PSEN2, NDUFA10, POLR2F, CTSV, CDK1, PTK2B, POLR2B, CFL1, ATP2B3, TUBA3C, DGKQ, PSME1, CEP192, ALDOC, CCNA2, PSMB5, GAB1, CALCA, PSMD5, NDST2, OPLAH, MADCAM1, HBB, RDH11, CDK5RAP2, PDGFB, KCNG4, NFATC2, ADRA1D, SMURF1, PLA2G4A, RAE1, TGFB2, PIK3R2, C4BPA, TOP3A, RPL4, MAPK1, PSMA2, NR2F2, MYL5, PIK3R6, HLA-DQA2, PIK3R1, ZNF420, HDGF, GNB1, NUP50, CUBN, INCENP, UGT1A8, TAB2, SDC4, STS, CASP9, MINPP1, FGF18, ABCB5, VIM, MUCL1, FAH, CYP11B2, PSME2, NRAS, RPL22L1, SKP1, PDYN, ECT2, IFNA13, SSTR1, HDAC1, HRAS, H4C9, UBE2G1, MAPK8, MAP3K7, D2HGDH, PRKCA, NCOA1, MYH11, GRP, GNG8, PSMA4, PRKAA1, TERT, RICTOR, KCND2, NCBP1, MOGS, ITGB1, HNRNPH2, RHOG, SKI, PRPF40B, LAMC2, TERF2IP, RPA1, DNM1, PRKG2, F2R, PKM, VEGFB, PRKACA, CDK4, HLA-G, TUBG1, FOXO3, NEDD1, ATP6V1E2, DHH, CPT1A, FCER1G, PPP2R5C, CACNA1S, KRAS, PSMD12, CSF3, CCL19, GPX1, DEFB126, GTF2F1, SOS1, CYP51A1, RPS19, HACL1, MYL10, CHPF2, GTF2H1, PSMB9, LSM3, PDPK1, PHLPP1, SLC29A1, RPS27, CBL, ACTB, MAPK11, B2M, SGCB, ATP5F1E, GANC, PSMC6, VAMP2, ENDOD1, PSMB3, KIF4A, ELOVL3, FUT8, ECSIT, IRS1, CDC26, CKM, RPL9, MCM2, YWHAE, PLOD1, RPIA, OAS3, PIK3CA, PLOD3, ITGB6, MRE11, NFKBIA, ITGAV, SLC24A3, LSM1, EGFR, HLA-DRA, SMPD3, PCOLCE2, PIK3R5, DAGLB, MAP3K14, GABRA5, CPT1C, PRKACG, PTPN6, IFNB1, PARN, PSMD9, LUM, PSMA7, GAST, TGFBR2, RPL21, COX4I1, GRB2, DDB2, H4C8, MAML2, SLC5A11, OR10T2, PRKAR1A, POLR2A, ORC2, MBD4, CYP2W1, ATP6V0D1, GTF2A2, RPL11, ARHGEF11, CDC23, MTMR3, CSF2, PPP2R5D, PRKCD, RAPGEF4, GPD1L, PLXNA3, SRSF11, PSMD8, RPS27A, CYP3A43, ETHE1, PDE7B, ENO3, RAB5A, GFRA4, POLR2K, CCNH, IRF7, DPM3, NT5E, ADPRM, PSMD11, TGFB1, PLA2G2D, PDE6A, NDUFB3, TOMM7, UGT1A3, SLC5A7, CEP250, HLA-DPA1, CNR1, AP2A1, KCNJ5, PHKB, CD4, ARHGEF9, CHRM5, MAPK10, PPP2CA, PSMD1, NFAT5, ARPC5L, TIAM1, H3C6, PSMB2, INPPL1, SF3B1, TAF4B, MT-CYB, PSMD4, BCAT2, HAS1, EXOSC2, SMO, PSMB6, SLC25A16, ACSL4, NCAN, NR1H2, MGAT5B, WNT4, ARHGDIB, PSMD10, XIAP, ETS2, APOA2, STAT5B, NECAP1, CLDN20, DEFB134, PIK3CD, WNT5B, COL4A5, ATP1B2, NUP214, AGTR2, MYLK, HLA-DRB4, FGF20, LBP, SLC44A3, TICAM1, CALM3, APAF1, SLC17A1, PDGFA, GMPPA, UGT1A10, AP2A2, PNPLA3, GZMB, RNF182, OR52R1, NCOR2, SF3B5, H2AC14, ARRB1, PTEN, PLEK, VASP, PTH2, FCGR2B, LAMB1, SLIT1, H2BC14, GNG7, RGS4, PAK2, STT3A, POLA1, CAMK2A, PALS1, FYN, EEF1E1, PSMD13, NEDD4

Column: mmc8.xlsx-Data_S7_Curated_geneset_list-Unnamed_44
Genes (315): NFKBIE, DHX38, TXNDC5, GOSR2, POLR2C, GNG10, KCNB2, PIK3CG, FOS, LAMC1, PSMD9, PDE4B, TMEM165, HK3, HLA-DRB3, ITGB4, ECSIT, PRKCE, ATP1B3, PSMD13, PSMD11, GTF2F2, UBE2I, VDR, PDE3A, MTMR2, PLCB1, MYH2, GSTK1, HLA-DRB1, MYH10, HAUS2, PSMD7, STAT1, CDIPT, EXOSC3, PSMD5, NDUFA2, CNR2, LSM3, CAMK2A, TAS2R20, L2HGDH, GAB2, CSF1R, PPP2R5D, STRADA, CDS2, CYP17A1, DYNC1LI1, SMPD4, CHRM3, MAP2K1, APLNR, PLOD2, PIK3R1, TRAF6, ATP4A, PML, CCL21, ACKR1, CHI3L1, GTF2H2, PCK2, MUTYH, PDE6G, VEGFA, GNAI1, STAT6, CDH24, NFATC1, PSMB10, SLC7A5, COX5A, IKBKG, PIAS1, GSTM5, NDUFB4, RGS20, KLC3, PRKACA, CYP4A22, HAS2, NSD1, FZD5, CBL, ORC4, PHKA2, PSMB3, GPRC6A, TOMM22, FGF17, PSMB4, PSEN1, SEC31A, GABRA6, TGFBR1, EIF4E3, PPP2R1A, ALG9, MGLL, MAPK14, SLC39A8, BCKDHA, UGT1A8, SERPINF2, PARVB, SOCS3, LSM2, GTF2B, RAC1, ITGB1, C4B, ATP6V1H, PPP2CA, KCNJ6, DAGLB, ZNF565, RPL10, KRAS, EDEM2, SRA1, RPL22, ITGB2, LILRB1, PLA2G5, GPI, IFI6, RPS27A, NDUFAB1, PSMA5, ST6GAL1, MAP3K7, THBS1, RPS20, APAF1, RPL12, ACY1, PRKACB, PVR, IRAK1, PRKAG3, H2AC19, F2RL1, KCND3, HLA-DQB1, H2AC6, TP53, GSK3A, TRIB3, CAMK2B, CSNK2B, FGF20, TUBB2A, CHMP2B, GNG12, G6PC1, PSMB1, DIS3, ARHGAP1, ADCY4, GLP1R, UGT1A7, CYP26B1, MCM7, PLD1, NRAS, DPYSL5, GRB2, ABCG5, COP1, PDGFRA, PHLPP1, PSME1, SKIL, H3C11, APC, CALD1, SKP1, MCM3, DEFB131A, HLA-DRB5, CDC6, HJV, CD40, SOS1, CMPK2, COASY, GUCA1A, NMT1, CAB39, HNRNPK, GEMIN2, PAOX, CAMK4, FAS, SLC44A5, ARHGEF17, PSMD12, ISG20, SLC12A5, ST6GALNAC3, PCK1, POLR2B, EGFR, RPA2, VAMP7, ENO2, MAPK3, GNAS, TYMS, AAAS, FYN, ITGB7, MYC, PAK5, SLC22A12, MBOAT2, NUP188, HDAC2, HRAS, TGFB1, PDGFC, ARHGAP5, PLPP1, BMX, ATR, HBD, PLD3, HDAC9, POLR2G, POLD1, S100A12, COL5A1, AP2B1, H4C2, HS6ST2, PRKAR1B, PSMB8, AKAP5, OR10X1, PLD2, IL4, B3GNT4, KIF26A, PSMD2, AGER, ITGAV, DDOST, RNF144B, LPIN1, KAT2B, PSMB7, MAPK9, ARRB2, SLC25A6, CD160, PTPRZ1, CHUK, AKT1S1, UGT1A5, ACADM, RPL5, HAAO, PSME2, ALDOC, MAPK1, GTF2H4, CLDN11, H2AC14, PIK3R2, MAPKAPK3, PSMD1, CCNT1, COL28A1, PRKAR2B, EFTUD2, IL33, ADRA1B, PSMA3, UGT2A1, MTOR, GCLM, WAS, PRLR, CCL20, RRM2B, ADAM17, MYL5, TAF5, H4C9, GNG13, GTSE1, RPL26L1, CUL1, IRF3, CHEK2, CALM3, POLR2L, LIN54, IPPK, AP3M1, PSMD10, MAP3K8, FGF22, CIITA, AMN, PSMB6, CXXC1, HSP90AA1, MT-ND1, RAB11A, ATP1A1, BCL2, CES1

Column: mmc8.xlsx-Data_S7_Curated_geneset_list-Unnamed_45
Genes (323): HLA-DRB5, ATP6V0D2, PSMD11, RPA3, HSD17B10, IKBKG, TP53, RPS6KB2, NRAS, HLA-DPB1, MCM4, PSMD3, HSP90AA1, PSMD13, CCL23, SOCS3, ST3GAL1, MAP3K12, PIPOX, CACNA2D2, PRKG2, UGP2, NDST3, PRKACB, MAPK3, ITGB3, ITPR1, MAPK7, PIGU, PLA2G1B, EDEM1, ADCY4, PSMD8, TNFRSF13C, KLK2, HAS3, DGKQ, PSMD7, SLC13A3, FGF22, EXOSC1, MAP2K2, TLR9, ABCG8, ADRA2A, NDUFB1, UGT1A6, SYMPK, PLXNB1, ARHGEF4, UBA7, BCL2L1, PIP5K1C, FABP4, UGT1A10, F11R, HDAC4, TCIRG1, RPS27A, ADCY8, HLA-DRB3, PLCB1, SAT2, PSMB2, HLA-DRA, PRKCG, CLDN5, ILK, H2AC14, MGAT4C, PPP2R1A, UGGT2, ACSL6, SDC4, RPL13, CHRM5, PHKA1, NDUFA3, CPAP, PSMA8, PSEN2, TCF7L2, JAK1, CYP2A6, ZAP70, POLD2, PGAM4, GAB2, ITGAV, GABRB1, ALDH1A1, SIAH1, PDHX, LCK, PPP2R5E, ELK1, FFAR4, PSMB5, SRSF8, BUB1, TRIO, RELA, SLC4A5, DCTN3, MAPK10, UGT1A7, H3-4, PIK3C3, CCND1, MTMR6, RPL11, PPIB, NFATC2, RPL13A, SLC36A1, UNC5A, IFIH1, PSMB8, TGFB3, FSHB, ITGB1, EDC3, TAB3, VCL, ATP4B, KCNV2, SLC38A1, PIK3R5, NCSTN, ROCK2, RPL6, PICALM, PSMB7, ZNF582, H4C5, RPL23A, PEX1, NBN, TGFBR2, TCF7, TFRC, PSMC1, PSMB4, RPSA, TCEA1, NPB, C4A, RSPO1, PSMA6, YWHAE, NT5C3A, GTF2H3, AP2A1, MOGS, IRS4, PLPP2, ICAM1, GNAI3, HNRNPL, PLCG1, RAB5C, HSPA5, PTCH1, MAPK12, CALM1, SOCS1, PLCB2, SLC16A10, PITPNB, SP1, NUP62, CDKN2A, ADRA1A, NRG2, CAD, UBOX5, PMF1, PRKD1, SRD5A2, CD180, SOS1, CCNT2, PSMA4, H4C15, TPR, CAMK2D, ST3GAL3, CCL21, CYP19A1, BLOC1S6, E2F3, CTSC, PDGFB, SLC27A1, FH, PLA2G4A, SEMA6A, NR4A3, RICTOR, MAPK1, NUP54, TRAF6, PRKCD, ENO3, IL5, F2RL2, RIPK2, LAMB2, PRKX, NDST2, NECTIN2, INPP4B, H4C14, GABBR1, PRL, ARHGAP4, NDUFB5, MTOR, PPP2CB, RBM8A, OR10Z1, RPS21, PDGFRB, HCST, SNRNP40, GRB7, SH3GLB1, ST6GAL2, H2AC4, BCAR1, POLRMT, MT-ND2, PLD1, NFKB1, NUP88, POLR2D, SHC3, MFNG, PROKR2, PTGIS, CPSF1, POLR1E, COL5A2, GRB2, SOX17, NEU4, DNM2, PIK3R3, HBE1, GNAI1, MLST8, ORC5, PLA2G12A, SPTA1, FGA, STAT5A, PSME1, BCS1L, TAS2R50, CDC42, PDE4C, APH1A, EPN1, MAML1, CD3D, TLR1, TAF6, HELZ2, NUP205, PPBP, POLR2H, MCCC1, CDC25A, DAG1, TNF, GLI1, PDE9A, GTF2E1, SLC19A3, ITPR2, TBL1X, RPS28, GMPPB, H2AC6, GPX2, UGT1A9, CNTN1, IRAK2, IFNA14, MSN, GNG11, POLR2C, KIF2A, PYCARD, KCNF1, KIF4B, H3C8, ANAPC13, FASLG, S1PR1, CAV1, NUP155, FKBP1A, S100B, PSME2, PIK3CA, PSMD10, PRKAR2A, GNG8, GGT6, RPS6, OR51F2, ARAF, RUNX1T1, SKP1, PSMD2, SEH1L, SPTAN1, PRKACG, PSMD12, PFKFB2, KCNJ9, ID3

Column: mmc8.xlsx-Data_S7_Curated_geneset_list-Unnamed_46
Genes (305): PSMC2, VPS28, PFKFB4, MAP3K14, SRD5A1, ITGB4, IFNA16, PSMB3, CD55, MAPK7, CAMK2B, ITPR3, VEGFD, GSTA1, IKBKG, NR0B2, PSMD9, GPC5, PSMD8, RAC1, CNOT12, HNRNPA1, TRIM9, H4C9, NAT2, TUBB1, PSME2, UTS2B, PSTPIP1, ST3GAL2, PDE1B, TPD52, C5AR1, LPAR3, ATP8A2, SIN3B, GABRA1, H3-4, UBA52, TIAM1, KLKB1, POLE, NCAM1, PSMB8, TLE1, ALG13, PPIA, P3H2, LIG1, BLOC1S1, DTNBP1, MAML1, SCARB1, PRKACA, PSAP, H2BC9, WNT16, HBG2, IFNA5, NT5C, NFKBIA, DPM3, FAM153A, UGT1A8, KPNA1, RACGAP1, PDPK1, MOV10, GNAS, CSNK2A1, WNT1, IL13RA1, PSMB5, GNGT1, TFDP1, IRF8, MAPK14, SUFU, MAPK8, MBTPS2, PSMD13, CFHR3, PDGFA, UBA1, SRC, YWHAG, KCNG1, SLC15A4, MET, SHC2, NDUFB2, NT5C1A, PSMD3, NUP210, GPC2, GRB2, STK11, PIK3R1, CCND1, APH1A, PSMB6, H4C13, PTH, ALDH2, ARNT, MAP3K6, SKP2, CSNK1D, SMAD5, PPP2R1A, CHEK1, OR13H1, IL10, NMS, PRPF6, PSMD12, VPS4A, MTMR7, KRAS, H2AC18, HS6ST1, NLGN2, GAMT, ZNF583, PRPH2, CD3E, ACTG1, RPL7, DUSP3, SPTAN1, MAP2K3, AGPAT1, SUMF2, ENTPD5, CYP2A7, NUDT12, HLA-DQA1, ENO2, DTX4, ATP6V0A4, PPM1A, PDE3B, FOXO1, SAA1, GBA1, TRAF2, RPS23, PSMA5, KDSR, CCL22, EP300, GNAI2, GABRB2, JAK1, GNA15, RPLP2, FOXO3, KCNG3, ADH7, SF3A2, SGPP2, TJP1, ARHGAP6, MLST8, SOS2, GTF2E2, RAE1, CSF1, CARD11, TAF9, MAP2K1, CALM2, GMPR2, ENG, TATDN2, ELOC, BHLHE40, NDUFB6, TLR2, AKT1, OR6K6, NUP133, UBE2H, PCNA, ADRA2B, BDKRB2, CTDP1, VEGFA, GPX3, CDS2, NFATC1, TAS2R45, LPAR1, CACNA1S, INS, SH3KBP1, PAK6, PIK3CB, H3C12, CTNNA2, GXYLT2, SLC30A5, ALDH9A1, H2AC4, CYP4F11, CYP21A2, RICTOR, FUT8, POLR3GL, CDC25C, IL18, TEX15, DGKB, PLCB2, TNNC1, UGT1A5, HEXA, FGB, CPT1C, H2BC3, ITGB1, PSME1, MT-ND3, PSMB9, PIK3R5, SUCLG2, HNRNPU, NDUFA1, ADRA2A, MGLL, POLR2I, DCTN3, RPS29, B2M, VEGFC, CCNH, ADCY9, LIF, TRIM32, KCNMB2, DDX23, MCM5, SELL, MAPKAPK3, ALB, MX1, RCHY1, PLCG2, PRKCB, ATM, PRKAR2B, ARIH1, FBXO5, IL22RA2, SLC25A32, POU2F1, SLC7A3, DUSP7, PIK3CA, FGF9, GNAI3, HRAS, GTF2H4, FADS1, RPL12, LAMB2, IGF2, MEF2A, PLD2, NECTIN4, OLR1, SLC26A6, VBP1, PSMD11, POLR2E, RTN4, TCF7L1, RPL24, E2F2, RAPGEF1, ANPEP, GNG2, PTPRC, KCNJ10, MAPK1, CDKN1B, PSMA7, GSK3A, UQCRHL, CSF2RB, AP2A2, COL6A1, PSMD4, RPL15, POLR2D, NUP62, H2AC6, LAMB4, PARD6A, PGM1, TGS1, DAGLB, RELA, DNAJC19, MYL10

Column: mmc8.xlsx-Data_S7_Curated_geneset_list-Unnamed_47
Genes (288): PSMB6, IGFALS, ITGB4, H2AC18, DUSP4, GGT7, PSMB9, ATP4B, NME1, GJA1, H4C9, PLCB3, MMP1, MED11, UQCRQ, KIR2DL5A, BAD, RPS27A, SLIT3, ARFGAP3, CENPP, MAP4K1, ATP6V1D, NTHL1, TAS2R8, MAP2K6, ITPR1, VEGFB, GNAO1, CSNK1E, ITPR2, HBEGF, GNAI3, LCLAT1, DEFA1B, UBA52, HLA-DQA2, TUBA4A, PDE4A, GNG12, DNAJB11, CAMK2G, ADH6, LAMA2, OIP5, NCOA1, TSC2, H2AX, HNRNPA2B1, IL1B, RPL17, F11R, SPP1, HLA-DRB3, GRB2, SRGN, KRAS, PACS1, HCLS1, CXADR, WEE2, MAPK12, PDE6B, PPP3CB, SLC1A1, AGT, ARHGEF25, PRKCSH, PIK3R5, UBE2J2, PIK3CD, POLE2, H2AC20, ARHGDIA, GUK1, ASAH2, PSME1, PSMD10, PSME2, PSMD12, RELA, MX2, FMO1, ELOB, PARD6G, GNGT2, POLA1, CEP72, OR9K2, SOS1, H3C10, PSMA6, HLA-DMA, WWOX, TUBA3D, FUS, MFNG, ALDOA, AP2B1, CD82, PSMB10, AKT2, PTAFR, SLC25A6, RAC1, PSMD9, PSMD4, NR4A1, MYL10, DNAI1, DLG1, KCNJ12, ATP6V0E1, PDGFRA, MAP2K2, TGFBR1, PRKACA, SUCLG1, OGN, FOS, RRN3, CHPF, MGAT1, ABCD4, PPP2R1B, LMAN1, MED13L, POLR2E, PSMD5, DCPS, NELFCD, CENPN, CFH, SLC43A1, CYP3A43, PTPN11, POLR2J, OR6N1, BMP1, PTHLH, SPTB, CMPK1, JAK2, ST3GAL3, CSF1, CCL22, NFATC4, PRKX, ADM, ABCG1, EHHADH, ADRA2B, PPARA, UGT1A9, RPL7A, PRKCB, WSB1, CHUK, PDXK, NR1I2, SMNDC1, IKBKG, ZNF599, ADCY8, CNOT9, PSMB1, SH2B1, CCL25, S1PR3, TNFRSF10A, TAF10, UTS2R, CSNK2A2, MAP3K14, SLC29A4, ITGB5, POLR3A, CALM1, PSMF1, STRADB, GNA11, PPARGC1B, IGSF5, DGKG, COX7B2, TUBA1A, GSK3A, AGPAT2, TEX12, TPR, GALNT1, PIK3CA, AMD1, RPL22, HDAC1, RAF1, ARAF, GAB1, MALT1, POLR2F, CYP24A1, MT-ND4, FPR2, RND1, UGT2B10, KCNH1, MTMR4, TP53, GABRB3, PSMD13, NDUFB3, ALMS1, PAK1, FABP2, CACNA2D4, GPC1, UGT1A7, GPX4, UGT1A6, TGFB1, AIM2, CLDN18, IFI27, GALR1, GTF2F1, KPNB1, MEF2C, BRF1, CTNNB1, TLE2, DGKB, RPL13, PSMC3, MAGOH, HEXB, PSMB7, IFIH1, WNT10B, SLC2A1, IFNA4, SGO1, PIK3CB, TPM4, MCM6, EDC4, ATP8B1, FGF8, GABRA2, HS2ST1, IL6, SLC24A4, H2AC14, NDUFB7, CLDN16, AP3B1, CNOT6, SRSF9, PIK3R2, H4C14, CALM3, CUL7, CSH1, RPS24, CYP4A22, PIK3R3, NRCAM, CRLS1, MAPK1, H2AC4, NUP93, RBX1, DDIT4, MAPK11, ALDH3A2, RPL26, SRD5A3, MAPK8, GPRC6A, AP3D1, ISL1, TPD52L1, BMP4, FMOD, COL6A2, CDKN1A, CHCHD4, PSMB4, PSME4

Column: mmc8.xlsx-Data_S7_Curated_geneset_list-Unnamed_48
Genes (280): PRKACG, H2BC12, CERS6, GSTA1, LDHB, GRPEL2, COP1, UQCRHL, TUBA1A, H2AZ1, MYC, CYP4F3, TGFBR2, CD3G, PSMD10, MAPK1, HLA-DRB1, IFNA2, COL6A3, PKP2, PRKAR1A, DGKA, ZNF473, BDKRB1, PSMC4, TUBG1, FST, DCTD, MAP3K1, CALM3, GJA3, RELA, FBXO2, MAP4K5, NFATC4, OAS1, PTPN1, NUDT2, MAP2K3, EXTL1, KCNJ15, TAS2R46, FGFR1OP2, PAK1, PYDC1, UGT2B7, TERF2IP, GALNT2, LMNA, PIK3R1, CKMT1B, NUP58, DUSP6, HMMR, PHGDH, SLC1A2, PLCG1, PIK3CD, NCK2, CFB, ATP7A, VIM, DEFB4B, ASH1L, PARD6B, RAC2, TUBB1, FGD2, FFAR1, KRAS, PIK3CA, H3C2, NUP188, JUP, PIK3CG, MAPK9, IGFBP1, CMPK1, DCC, OSBPL1A, PSME1, IL3RA, DGKG, JAK3, VAMP8, OR9A4, GNAI1, NDUFB8, SPHK2, SRSF11, BRF2, ATP1A3, TAF11, NR1D1, NRXN3, ST8SIA3, TGFB2, CXCL6, PSMA7, ITPR2, GNB4, CHST9, PPP2R5D, POLR2G, GNAS, MAD2L1, POLR2F, KLRC3, ALG1, PTTG1, PRKAA1, PIK3CB, IKBKG, TUBGCP5, UGT1A4, CALML3, ACTC1, GHSR, PSMB2, NDUFB4, CUL1, GTF2F2, ADORA1, MCM7, VAV1, H2AC18, BCL2, ARHGDIB, SUCLA2, ADCY4, PSMB8, UPB1, PRKCA, SPC24, H2AC20, OGG1, SDC3, TRAF1, HNRNPM, CAMK2A, TBL1XR1, RIPK2, PDE3B, ITGB6, HRAS, RPL27, PSMD7, BAD, HLA-DMB, PSMC1, GSTO2, H2AC6, TPTE2, RAPGEF1, LCLAT1, TCAP, PSMD6, HSPA6, VDAC1, SKP1, PSMB10, PRKACB, PSMA1, PCK1, MAP2K7, GABRA3, GSTA2, ZNF558, VEGFC, PSMD11, GBP1, PLCB1, DHRS4, TRAF2, FBXW11, LAMB3, SEC61B, RB1, RPL15, FGG, EZR, RPS25, CD164, ATP6V1D, ADAR, EGF, GABRG2, TNFAIP3, GNG13, UBA7, ADCYAP1, GBGT1, CNOT8, PSMA8, BCAS2, PLEC, NTSR2, CLDN23, TP53, LSM5, TLL1, PTH1R, ATP5F1D, PLCB4, EXOSC9, KCNH2, POLR2K, CEL, RPL23A, HNRNPC, RCC2, MMP2, RBPJL, RPL18, CNOT7, MCM2, CAMK2D, DLG3, IFI35, APAF1, BMAL1, DNM2, CYP26A1, PSMB7, LPCAT2, PSME2, H2AC14, NR4A1, TGFBR1, NUP205, GTF3C2, NUP133, HLA-DQB1, MATK, ABCD3, PLA2G1B, SLC5A6, RPL8, TLE3, DUSP5, PGM2, PTEN, PSMD5, BIRC2, SLC2A2, HDAC3, ABCC2, PGR, MAPK14, CYP7B1, GPBAR1, CDK5RAP2, ANGPT4, FMO2, MAPK11, CTNND1, HDAC2, PSMB5, ADCY9, CTSG, RPS27A, PREX1, CYP4F12, CALM2, POLE, FGF7, PRDM9, NUP54, MT-ND4L, PECAM1, STARD4, SLC7A7, BCL2L1, IRS2, SPTBN1, PRLR, ATP6V1C2, SEC61A2, SUFU, PSMD13
